Gene lists read by software from the paper's tables and supplementary files (Rummagene). Names were converted to human gene symbols, whatever the organism studied; row order is not kept.

Genes (5): CD14, CD19, CD4, CD8A, PTPRC
Column: pone.0085675.s007.docx-0-Antigen
Caption: containing 1% bovine serum albumin [Sigma] and stained with the antibody panel for phenotyping (**Table S1**)  Antibody panel for Mucosal cell phenotyping. All antibodies from BD, except CD4 and CD19 (Beckman Coulter).(DOCX)  Click here for additional data file

Paper: PMC3893217
